Paper: PMC7021771 (part 2 of 4)
Gene lists read by software from the paper's tables and supplementary files (Rummagene). Names were converted to human gene symbols, whatever the organism studied; row order is not kept.

Column: 41467_2020_14684_MOESM15_ESM.xlsx-SEs_in_Ctrl_cells-CLOSEST_GENE
Caption: control and 726 SEs in CASZ1b restored SMS-CTR cells (Fig. 6a and Supplementary Data **12**)  Supplementary Data 12
Genes (365): STK17A TOX3 SSH1 HIF1A NPY FILIP1L MAMDC2 ANXA2 SLC38A4 SOX9 INPP4B HOXA9 PNMA8A SACS EGFR ZZZ3 FAM174B CDH13 IGF2BP3 CDH2 HOXB2 CREB5 PLXNA2 MSGN1 SMURF2 PGF TBL1XR1 BCAR3 BTD RBFOX2 NTF3 AFF3 ZC3H4 CRIM1 EBF3 TRIL MEDAG TUT7 TRAF3IP2 NR2F2 GPR84 MAGEF1 SPARC ZMYND8 LOXL4 C8orf34 DOK1 TSHZ3 AKAP13 FLNC IRF2BPL FMN1 RIN2 ANKRD2 RSU1 SCML4 HMGA2 EDNRA IPMK RGMB PTPA TRIM62 IQGAP1 FGGY EPS8 LAMB1 MRPS28 CROCC TMEM170B CDC50B ID3 FGF1 SAMD5 DYRK2 CDC42EP3 FZD2 WNK1 ADA2 S100A2 SORCS1 ITGA3 PDE4D DLC1 TNFSF18 TNRC18 HAAO PYGB GORAB JPH2 BAHCC1 ADGRL2 SPC24 CUBN FAM180A CFL2 ZNF668 SYNJ2 SIX2 POLR3GL LMNA FN1 NTM CPA1 PHC2 RBFOX1 DAD1 ARHGAP12 COL1A2 KRT80 ZFP36L2 PLEKHA6 EYA4 NOG KRR1 IGF1R SLC8A3 IRF2BP2 SACK1C GLRX MSRB3 SHC1 SHROOM3 GSG1 KCNN3 LSP1 CELF2 SLC38A2 SHISA2 MARF1 PRKD1 FNDC3B NIPAL4 TIMP3 CXXC5 NPAS3 PBOV1 B4GALNT3 EMP1 PLAU SPRY4 RND3 CDK6 NPL NES ABHD10 RMI1 TCF7L2 B3GALT2 CDON GAS1 CIMIP1 DENND2B ZFP36L1 SIX1 NDFIP2 ERRFI1 TLE4 CTNND1 LOXL1 ADGRG6 SELENON GADD45A WWTR1 ZNF608 MAP2K1 SMAD3 CXCL8 ZMIZ1 SLF2 SLC8A1 MEX3B OTOR ARRDC4 FANK1 ACTBL2 HOOK1 TRIM32 SVIL EFNA5 LZTS2 MGLL PCDH7 ASAP2 CAV1 ZBED11 TNS3 PCDH8 MYOF EML4 LIF SPRY2 ID1 BOC SELENOP UGCG PCDHGC5 IGLL5 RUNX2 OTULINL LBX2 C9orf50 TEAD1 VASH2 PCBP1 SERPINE1 SLC44A3 KAZALD1 NAV2 UTRN HLF KCNJ15 GDF15 GCOM1 SSTR4 RAI14 HIVEP2 ZNF217 RGS3 TANC1 NUAK1 SIPA1L1 LRRC17 TRMT5 CALD1 ITGA11 JUN SPAG17 IER2 NCKAP5 FSCN1 TGOLN2 SOCS3 PHB1 HOXB1 GAPDH CDKN2B MICU2 TNP1 BDH1 MSI2 QTMAN LIMS1 PAPPA TRIO HHAT RUNX1 NPAS2 SPTBN1 SNTB1 MAT2A HIVEP3 SPATS2L MEF2D JUNB FRMD6 SOWAHB WDFY2 PURB EBF1 GNG2 BMF DNAJC15 TNFRSF1A R3HCC1 C1orf105 PTGER2 PHLDB2 RAD51B SEMA5A IGFBP3 H3C15 SPRY1 MACF1 MTURN GBF1 DCBLD2 CALML3 MTUS1 ACTN4 AHDC1 IFFO2 ARHGAP18 PHLDA1 LZTS1 AZIN1 CPA4 GHITM PODXL ITGB6 TOM1L2 HEY1 MYOD1 SERPINE2 IER3 STK17B SCHIP1 THUMPD2 FZD4 TXN2 DPF3 PPP1CB DUSP6 MSC SUSD1 AKAP6 LDLR ARHGEF2 PXN FXYD2 IER5 IRS1 KIAA1755 MAF COL19A1 SGIP1 LAMC1 CARD10 PDCD1LG2 CCDC171 MYH9 NPTX2 ZNF831 PLEKHG3 CPA5 PBX1 ADORA1 TSPAN9 LRTM1 NAA20 CTNNBIP1 TAS1R2 MTBP COL9A1 BCL2L1 NCOR2 NNAT DAAM1 RPL23A PTPRU EDN3 CAPZA3 KLHL29 CCND2 CLINT1 CNIH3 CCND3 ADAM12 NUAK2 VAMP3 LRATD2 BMERB1 CDK5RAP3 JOSD2 NXPH1 CDKN1B DUSP4 KIRREL1 NOTCH2 PLS3 HECTD2 ZNF366 PAG1 RGS1 CHSY1 GSN

Column: 41467_2020_14684_MOESM15_ESM.xlsx-SEs_in_Dox_cells-OVERLAP_GENES
Caption: control and 726 SEs in CASZ1b restored SMS-CTR cells (Fig. 6a and Supplementary Data **12**)  Supplementary Data 12
Genes (347): AFAP1 MGLL SMURF2 CFAP45 POLR3GL COPZ1 ITGA11 ROBO1 MTURN SIX1 SORCS2 PGBD5 JUNB MACF1 COL19A1 ATOH8 HEXIM2 ASTN2 MYOD1 KSR1 SPATS2L MYOF HEY1 PATZ1 CTDSP2 EHD1 SIX2 WNK1 TMEM170B ECE1 SRGAP2B SLC38A2 SH3RF3 SPRY1 SERPINH1 PXN THADA FGGY MARF1 STK40 CELF2 RBM20 GRK5 ZMIZ1 TTC7B ATP2A1 RGS3 CALD1 SLC9A1 IRF2BP2 HNRNPL JPH2 EPHA2 SDK2 TACC2 VGLL4 EYA4 PBX1 RIN2 PNMA8A TAGLN3 WWTR1 CAPN2 SMARCD3 UQCC1 PHC2 TPM1 FBXL13 NGFR MEIS2 TRIM62 OGDH RAPGEF1 S100A11 EBF3 PDGFRB IER5 EDN3 ANP32A RBFOX1 IQGAP1 ARHGAP18 TOM1L2 DUSP10 LSP1 TANC1 IFIT3 LIMK1 SLC8A1 HEYL RGS1 ZNF217 PTPA CAV1 SOX11 ANTXR1 GNG2 IFFO2 SHROOM3 ADAM19 KAZN SH2D6 ASPH ARHGEF2 TSHZ3 MCL1 ETV6 TCF7L2 ITGA3 HIVEP2 WNT5A MDGA1 CDON DNMT3A UGCG TBCD MEF2D SHB PKM IRS1 LAMA2 NCKAP5L SLC25A37 SPARC AHDC1 DENND2B MXRA7 LRRC8D SRGAP2 PLEC PLXNB2 RIPOR3 SH3PXD2A NTM CIC LIF CASZ1 FGFR4 HHAT KCNJ15 DYRK2 WEE1 CTNNBIP1 MYH9 BRINP2 FLNC EGFR TNS3 PRKCH CGNL1 PRKCA KIRREL1 WRNIP1 SPRED2 MSI2 BAHCC1 BCL11A BCL9L TLE4 GSN CNOT12 S100A2 MSGN1 TEAD1 CHCHD6 UBC LDLR IGF2BP1 EPHB3 S100A16 ZC3H4 ENOX1 EXTL3 TRIM55 MTHFD1L DYSF ASAP2 DAAM2 BMF TXN2 RAI1 DNAJB1 ARRDC4 PLB1 SLC29A1 OLFML2B COL1A1 CDH13 HIVEP3 AKAP6 STN1 KLF7 FZD2 EMP1 VASH2 RUNX1 PGF DUSP6 COLGALT2 FAT1 SLX4IP LOXL2 SYNPO2L ACTG1 DLC1 MYOG DNAJB12 SLF2 CPA5 HECW2 PYROXD2 CCR7 RUMY2 LDB1 TIPE3 PLEKHO1 SH3GL1 CCND2 KIF26B RUNX2 GGA1 RUBCNL CSRNP1 ADAM12 BCL2L1 NRP2 SHISA2 PREX1 ATP8A2 SACS B3GNT7 CDC42EP1 BCOR CDK6 TSC22D3 CUBN SGCD TGM2 HDGF FOSL2 PHLDA1 FAM174B COBL MAMDC2 WDFY2 FURIN MAN1C1 PHLDB2 IGF2BP3 SMAD3 RBMS1 IRF2BPL CHSY1 TOB2 CXXC5 ATP5MC2 SMG6 RASA4 CCND3 HSPG2 PDE4D PAG1 CREB3L1 SYNJ2 GBF1 NUAK1 ANO2 TRIO SLC39A13 DAD1 MEIS1 CTNND1 ADGRL2 SPRY4 IGLL5 IGF1R LHFPL2 DGKZ UTRN KCNN3 PARVA TNRC18 DDIT4 PAPPA PLEKHA6 STC2 ZNF608 ERCC1 ZEB2 TGIF1 CDK5RAP3 CDC42EP3 ID3 SLC26A4 IER5L NUAK2 RASGRF1 SLC8A3 SSH1 SH2B3 MIDEAS TXNRD2 NAV2 LIMS1 FNDC3B AFF3 ALK MYO18A TGFBI AFG2A ENC1 PLXNA2 MRPS28 PKNOX2 SPTBN1 ADGRG6 LOXL1 TCF7L1 SSBP4 CAMTA1 NOG RAD51B NCOR2 SNTB1 RUMY1 BRD2 TSPAN9 BDH1 SLC38A6 SMOC1 TBC1D22A MAML2 LAMC1 CRIM1 PPM1H GSG1 ARID1A SIX4 PURB PGPEP1 DUSP4 B4GALNT3 SLC38A1 ACSBG1 TEAD4 HDAC7 SRBD1

Column: 41467_2020_14684_MOESM15_ESM.xlsx-SEs_in_Dox_cells-CLOSEST_GENE
Caption: control and 726 SEs in CASZ1b restored SMS-CTR cells (Fig. 6a and Supplementary Data **12**)  Supplementary Data 12
Genes (559): TRAF3IP2 BRD2 RBM20 MRPS28 GRK5 SPAG17 LHFPL2 WNT5A KAZALD1 CDH5 SH3BP1 WASF3 IGFBP3 SLC67A1 CXXC5 HSPG2 DNAJB12 MRPS23 DBN1 BCL2L11 SACK1C CXCL8 COBL DENND2B MYH9 RAI1 IPMK STC2 PLXNA2 MSC SERPINE1 CIC AFF3 FLNC EPHB3 ERCC1 DEPP1 SYNPO2L PGBD5 DDIT4 HOXB2 TMEM278 BCOR TUBA4A KRT80 PARVA GNG2 KMT2E NTF3 S100A16 GDF15 STK17B CCN2 BRINP2 SPC24 ZC3H4 CPA4 ZMYND8 IFFO2 SGCD OTULINL SLF2 MTHFD1L CLINT1 ZNF750 RBFOX1 LGALS9 RAD51B TRIP10 SGIP1 BCL2L1 ARHGAP18 PHLDB2 EBLN2 SH3GLB1 SELENON SRGAP2B SLC8A3 LSP1 DNMT3A IQGAP1 TRIM32 BMP4 CYP26B1 SMG6 SPEG SLX4IP ARHGAP12 CREB3L1 ARRDC4 GALNT15 TNP1 SLC8A1 MSRB3 SLC16A3 ANKRD2 R3HCC1 NIPAL4 HECTD2 EGFR MEIS2 SMOC1 CDON SACS SCHIP1 LIMK1 ETV4 NCOR2 STPG4 NUAK1 CDH13 BCAR3 TRIM62 EDNRA KIF26B PLEC CASZ1 IGF2BP1 MYOD1 ITGB6 IGF1R SHB SPTBN1 SEMA5A ACTG1 SRRM4 CSRNP1 SSBP2 URB2 LOXL1 LBX2 SLC38A1 PAPPA LIF SNTB1 SLC9A8 DUSP4 LRATD2 SERPINH1 NPL ST3GAL5 FSCN1 DOK1 DDIT3 LMNA RUBCNL SSTR5 TGM2 ZFP36L2 SH2B3 KAZN ROBO1 PLEKHO1 SMAD3 PGF PRAC1 ACSBG1 TBL1XR1 PURB MSGN1 ITGA11 CRIM1 JUNB C17orf67 UTRN MYOG GPR84 MEX3B PGPEP1L COL19A1 ATP2A1 MCL1 SH3GL1 OTOR AJUBA MTUS1 IRS1 SHC1 RGS1 LIMK2 KCNN3 ZEB2 TEAD1 FAM174B TGFBI IFIT3 RIPOR3 FMN1 ARHGEF2 GBF1 TGIF1 ATF7IP MYO18A JOSD2 MACF1 PXN TAGLN3 RUMY1 MTURN BCL9L PLXNB2 FURIN ALK GAPDH SCML4 NAV2 TXNIP TRMT5 TNNI1 TSN ZNF217 ZBED11 KLF3 TSPAN9 FGFR4 NAA20 TNFRSF1A TOX3 PSAPL1 RASGRF1 MEDAG HOXB1 ADGRG6 PNMA8A CDK5RAP3 RSU1 PLXNA1 CHSY1 EPHA2 GAS1 MYOF TNFRSF6B SMG9 CTNND1 NRP2 PTPA CDC50B STK17A SIX2 BAHCC1 COL1A1 ARID1A TCF7L2 EBF3 SH2D6 PHC2 KRR1 WNK1 ITGA3 TOM1L2 GPR61 ZNF775 CUBN LDLR ZMIZ1 MAF EML4 SMARCD3 TANC1 VGLL4 EYA4 SOWAHB DAAM2 GCOM1 CALD1 HOXA9 CCDC97 BET1L ASAP2 ANXA2 ENC1 NCKAP5 MCTS2 ADIRF FOXA2 MPG CTDSP2 ATOH8 ANP32A NGFR TNS3 PAG1 ASPH CDC42EP4 STN1 HMGA2 SOCS3 PBX1 ISG20 BTBD19 MGLL CAPN2 AZIN1 PLEKHA6 HEYL TRIB2 CTNNBIP1 TRIM55 ITPRID1 TOP1 ADGRL2 IGF2BP3 SSBP4 EXTL3 ACTBL2 ZNF608 ADA2 IGLL5 SLC39A13 RUNX1 TAS1R2 ID1 FAT1 CDK6 IER3 EHD1 CCND2 RUMY2 TACC2 TRIO SPRY4 CUZD1 DAD1 RCC1 UGCG GHITM RACK1 SRGAP2 B4GALNT3 NPY SPRY1 C9orf50 CELF2 MAGEF1 PTGFRN PYGB BDH1 PKM FXYD2 UVSSA WRNIP1 B3GNT7 SLC38A4 BCL11A NPAS2 CCDC171 FZD2 ID2 UBC TTYH3 HEXIM2 FOSL2 LIMS1 GSG1 HNRNPL LRRC17 ZBTB1 HDAC7 MMRN2 DGKZ DYSF JPH2 DNAJC15 NOG IER5 PATZ1 WWTR1 RUNX2 HOOK1 RIN2 CCND3 KIAA1755 H3C15 NES TIPE3 PDE4D SVIL MARF1 SOX11 SMURF2 SPATS2L TRAF4 S100A2 HEY1 JUN EGFL7 ETV6 DPF3 LIMS3 ID3 NDFIP2 TSC22D3 VAMP3 MAMSTR POLR2J CALML3 PPARGC1A FNDC3B CYB561D1 KIRREL1 ACTN4 SLC29A1 WEE1 ATN1 PHLDA1 SYNJ2 SIX1 PRKCA NR2F2 MSI2 RGMB SOX8 LZTS1 MDGA1 NCKAP5L TBC1D24 CPA5 NEURL1 COL9A1 WDFY2 SHISA2 SNX5 CDC42EP1 NTM CCAR2 ZFP36L1 CDKN2B HHAT CNOT12 LDB1 HNRNPUL1 PCDHGC5 TNS2 MTBP IGF2 SLC38A2 MAMDC2 IER5L BOC NNAT RDH5 DUSP6 SUSD1 UHRF1 TPM1 AHDC1 ANKRD55 TBC1D22A RGS3 PLEKHG3 CAV1 TMEM170B PREX1 FAM50B TSHZ3 CNIH3 MN1 VIM SEMA4C HIVEP3 ECE1 IRF2BPL OGDH SPARC NPTX2 GNB1L MAT2A DYRK2 TXN2 TLE4 S100A11 LOXL4 GALNT1 GADD45A SPEN PDGFRB PPP1R18 PCBP1 ADAM12 NIBAN2 DUSP10 TRIM8 SLC9A1 LZTS2 CAPZA3 EMP1 PLS3 COL1A2 ERRFI1 CROCC OLFML2B ZNF668 TOB2 RASA4 PFN1 FGGY FANK1 ZBTB18 MXRA7 IER2 EDN3 LAMC1 SSH1 PKNOX2 GSN PRPF40B CLXN DNAJB1 PSD3 TNRC18 HDGF IRF2BP2 KLF7 FKBP2 CCR7 NUAK2 TGOLN2 HIVEP2 AFAP1 PLAU PTPRU CIMIP1 MEIS1 MEF2D ZFP36 VASH2 KISS1 MIDEAS CDC42EP3 ATP5MC2 HIF1A STK40 SPRED2 VSIG8 MRPL23 SIX4 MMP14 KCNJ15 SH3BGRL3 DLC1 LRTM1 BMF COLGALT2 SERPINE2 STX16 LAPTM5 PODXL ARHGEF28 SPRY2 MARCKSL1 H2BC21 TTC7B PPP1CB RND3 RAPGEF1 PCDH8 EDN2 AKAP6 SLC25A37

Column: 41467_2020_14684_MOESM8_ESM.xlsx-CASZ1_and_MYOD_common_peaks-Nearest_Ensembl
Caption: SMS-CTR cells, we found genome-wide co-occupancy among these transcription factors (Fig. 2h). Among the ~**5**  Supplementary Data 5
Genes (1646): LNPK ECRG4 ITPR1 SCHIP1 NFYC TIMP3 KCNA2 CCDC190 GAS1 DCLK2 RUMY1 CD28 MYCL DTNA CBLB PRKCE TNS3 SORCS1 ZNF366 RUMY2 KNL1 ADAMTS9 SPATA6 COXFA4 LRRN1 BMP2 ZFP36L1 TEAD1 PDK1 ITGA9 CDC7 KCNJ2 CDK14 TBX15 CACNA1E MAP2 OR9Q1 PBX3 ZBTB40 ZFAT MARCHF3 ATAD2B POC5 CLCN5 LACTB PEX19 KREMEN1 PLPP1 TRPS1 NEFM CSMD1 PTPRO NEURL1 TYW5 MCFD2 RASGRP1 CYTIP GSDME OCA2 IPMK LIMS1 NOG KRTAP19-8 AXIN2 SYNE3 SPMIP5 TANC2 XRCC5 BTBD16 HHAT WWOX GRB10 COL1A2 LUZP2 ARHGEF28 ZHX2 NSMAF SLC38A1 MGAT1 PLCD4 HUS1B PTHLH CDK5R1 ARSJ OR2S2 SETD2 SEPTIN4 ABL1 MSRB2 SPHKAP CHD7 SERTAD2 CYB561 TBX5 AKAP11 SLC38A6 BAIAP2L1 TRMT10B NET1 HMGA2 FRMD4A FSHR DHFR PSMC3 CREG1 NTN4 CSNK1G3 IYD PDZRN3 PLK1 PLAC1 RPRD1B LRRTM4 GRIA4 COLEC12 TRIM44 VGLL3 NPVF DEFB4B CDK13 AAR2 PCLO VXN TAS2R30 BABAM2 LHFPL6 TMTC2 GOLGA8K MET EN2 ETV1 QTMAN ID3 GRAMD1B GLS GSG1 KIF4B RPS6KA2 PAG1 RAB33B BAG2 CCSER2 COL8A1 C1orf52 DAPL1 XKR6 ELF1 GNG2 PRAG1 BMP7 SNRNP48 TNFRSF21 DNAH5 ZNF281 MKKS ILKAP B3GALT2 ACSL3 IL17B ZNF704 ABLIM1 MYO5B CCDC34 GJD4 EFHC1 MAN2A1 CD53 MGMT FHL2 OXR1 SNN DIPK2A GLCCI1 NOS2 CBR4 BMPER RPL24 RGS8 ERBB4 PPP1R3A CCNY C1orf185 ACTC1 RASSF3 HIVEP2 HYDIN TMCC3 PHOX2A DLD AKAP13 LONRF2 GMPR CLPTM1L RPS6KC1 CSTF2T CCND2 AKIP1 YTHDC2 ESM1 C11orf65 CR2 LANCL1 FNDC5 TMEM178A FTCDNL1 STAC3 CRH TAFA4 ESD BMP4 TAS2R46 LRGUK MRPL13 BCAT1 CNTN3 FIGN FMN1 POPDC2 JMJD1C SEC14L1 SPRY1 RASL11A SFSWAP CHCHD6 MRPS28 RALA UCHL1 BPNT2 CPQ CFHR3 FBLN1 PHF14 RUNX1 PIK3R3 NUPR2 FAM180A RAB3GAP2 KIAA1549 EBNA1BP2 SELENOT PTGER2 MACIR POFUT3 KIF26B RANBP6 BLK PANK1 ZNRF2 TMEM17 ZNF706 MYOF TRMT5 RFK MAK TSPAN5 RREB1 GRHL2 WBP1L RTN4 TP53I3 EPC2 ADGRL4 RAP2B SEMA3C NUFIP1 HADHB SERP2 NCKAP5 RPA3 SAMD3 OTP SNTB1 AGPS UBE2R2 TRIB2 MSC CXCR4 MAP6 ZBTB20 ANKRD1 LCLAT1 TMEM61 PTBP2 MAN1C1 DSEL SNRPN TSC1 MYLK2 ARHGEF6 OPALIN TUSC3 TTN C3orf52 SGCG GRIA2 CYTH1 TPM1 SESN3 EEF1AKMT1 SHTN1 PTCD2 ICA1 ZNF648 RGS21 GFRA1 SELENON MSX2 SLC5A8 AFF3 SKOR1 CASD1 NFIA CTSO NID2 HDAC9 MAP3K1 ZZZ3 MYLK4 KCNJ6 CPLANE2 FAM178B EDIL3 GABRA2 SLX4IP SLC16A9 NOTCH2NLA MCTP1 GMDS CGGBP1 GRIN3A SLC46A2 ASAP1 SELENOP SGCD LYPD6 STBD1 GPD2 SH3TC2 SLC41A2 NCALD COL15A1 SPATA31D1 COLGALT1 EMILIN3 EAPP GREM2 PLEKHG7 RNF122 CEP44 TMEM260 TMEM131 APLNR SOX9 HMGCS2 HAS2 ANKS1B HSD3B1 NARS2 LEUTX NDUFAF5 ABCC1 CCDC97 CTTNBP2NL MAF NTM CREB3L2 BNC2 HIF1A OLFML3 LYPLAL1 AMOTL2 TGFB2 CCNG2 SLC30A7 IPO8 DRD5 MYF6 LSMEM1 NFIB RASL11B FBXW4 NXPH2 TRIM9 HS6ST2 CSDE1 ATXN7L1 LRRC3B KCNS3 FGFR2 CSGALNACT1 SUCLG2 MED30 MLIP PDE4DIP COL25A1 TLCD4-RWDD3 KRR1 CHD2 CCL20 IGFBP3 CCSER1 EGFR TMEM11 ADAMTS2 CERS3 TLE1 LDLRAD3 TNNC2 UNC5D VGLL2 ATOH1 DAPK1 PLCE1 MYL1 PALLD PLAC8 RERGL ZBTB10 DUSP26 GORAB ANK2 LRIG1 VSTM4 PRUNE2 C1orf162 CIMIP1 CNKSR3 DNAH9 MME SMNDC1 SOHLH2 OLFML2B ATP2A2 IFIT1 TIPARP RFC1 LSM11 PHC2 SH3GLB1 PNLIPRP3 GNA14 PAIP2B PTPN14 SDHB MPZL1 TBC1D23 STOML3 OTOR ITGB1BP1 OSBP ANKS1A LHFPL2 NSFL1C PCED1B SNX29 SNRPC IFT43 CEP57L1 GALM HMGB2 TG ARHGAP42 FAM13C FKBP1A KLHL14 F13A1 SLC36A2 GUCY1A2 UACA CCNG1 LY96 ACVR1 NMBR MYOM1 ZNF572 SPATA13 NPL SLC29A3 LIMK2 RAD51B PKD2L2 SHISA2 MACF1 ARHGEF3 TGFBR2 FOXO1 GRM1 TMEM74 MSRB3 PARVA ZMYND12 FER1L6 FGF6 C9orf85 MED21 NR2C1 ITGA1 NDN CAMK2B AHCYL2 BANK1 CCM2 ADAMTS16 NODAL NPY C11orf87 TLR10 OR4D9 FILIP1 STARD13 CALU SIRT4 EPHA7 ATF1 CYP3A7-CYP3A51P INKA2 MSGN1 ZAR1L CRIPT CDRT4 SEMA3A SP8 ADAM21 CTNND1 BCL6 DYRK1A ULK4 MB21D2 ITGB6 PRKG1 COL9A1 RPL10L MEX3C STAC GBF1 NR2F2 SNRPB2 SPRED2 DLC1 RHEBL1 DUSP10 ALCAM MSS51 LAMC2 RSU1 NEK7 GALNT10 PREP FGD4 TMEM65 PAMR1 CYBRD1 XCL1 RAD23B ST6GALNAC3 SEC24B FAM170B UXS1 LAMA2 RALGAPA2 KRAS UNC5B FBXO30 ENAH NEB CDY2B NPS SSTR4 HIP1 PDGFC NBPF10 BASP1 SH2D7 CSMD3 ARRDC3 OLFM4 ADAM12 CWF19L2 PITPNB VTI1B TBC1D19 SLC30A8 ZNF365 PIK3R1 NRK FYN VAX1 CAT ATP5MC2 GPR88 HECTD4 EBF1 CPEB3 PRELID3A UGP2 KLF5 NFASC SEMA3E AKR1B1 KLF2 MMD RPEL1 MAP6D1 CPB1 CDIN1 TNR TDRP MANSC1 RBM20 CFAP20DC PTCHD3 CAPZA3 IGFBP7 STK39 OPCML MCTP2 CALM2 EPS8L3 CCKAR SLC2A10 GALNT1 KIF13B CHRNB2 ETNPPL FSTL1 CD44 JCAD DEDD ZNG1C RBM18 MYH2 TACC2 PPM1L MAT1A EMC2 HS3ST3A1 GALNT15 MMP2 SLC13A3 SASH1 HS3ST2 ARPP21 LPAR1 BOD1 PGA5 FOXD4L4 SH3RF2 CDY1B CD247 TAX1BP1 EML4 ATF7IP MICAL2 HERC6 ZFHX4 ACTN2 KCNC4 GABRR2 RNF103-CHMP3 AMIGO2 CRISP1 NRF1 XPNPEP1 COL11A1 ITGA6 RAI14 VWA8 ATF7 MOXD1 PLXNA2 SLC15A5 HDHD2 NRN1 FOXD4L1 FRMPD1 KLF4 SMIM43 IRS1 DOCK8 LMO7 PUS7L AKAIN1 ZFR TRIM69 C11orf91 SDC2 TMTC1 THUMPD2 RASGRP3 KCNB1 LIMA1 MYSM1 CNTN5 PSAT1 DOCK10 TSHZ3 JPH1 KIDINS220 CSRNP2 UCK2 PGPEP1L C10orf67 ADAMTS17 YBX3 PRICKLE1 MAST2 CAPN2 PPARGC1B ADRA1D KANK1 LGI2 EXOC6B DESI2 ANXA2 PPP1R3C OR4Q3 ERC1 ARHGEF26 ERCC6L2 CDYL ZNG1B DDI1 BCHE DARS1 MYPN COA7 CATSPERE FRMD6 TBC1D1 TACC1 PROM1 RFXAP TASP1 CAAP1 SVIL ALPK3 ARSB FAM161A DEPTOR MTCL1 MEGF10 MYOG NEO1 SLC14A2 IFIT2 OR6M1 CPA5 ZNF608 HSPB3 CD36 CHSY1 GCOM1 SLC4A3 LARGE1 TET2 ITPR2 TCAF2 RAB29 IQUB DAAM1 PTGFRN FRS2 C1QTNF3 PRRC1 IL15 TEKT3 GNAI1 KRABD2 AXDND1 SHISA9 TNC SPMIP3 ASAP2 INPP1 CCDC175 GZMB PGM3 GADD45A XPO7 OSBPL6 STXBP6 APOL5 NTPCR ESRRG COL14A1 SLC16A12 TMSB10 WDR70 B3GNT2 SLF2 MDM4 TRPA1 COBL AKAP6 RTL3 IRAG1 ARFGAP2 COL19A1 AKNAD1 SLC35A3 KIAA1217 KSR1 ADAMTS3 ADGRF3 BCAR1 RNF148 CPO QPCT ADGRF1 IRF2BP2 IQGAP1 GABRA5 SLC35G1 ECHDC3 ZNG1E PCDH7 SDK1 RBM43 ATP1B1 EXTL3 CD96 LDHD HS3ST1 CDY1 CENPF SKP2 NRP2 CACNA2D1 RAB22A CAPZB CDK1 SATB2 FAM151B COLGALT2 GJD2 KCNMA1 TECPR1 TUT7 SPARC PXDNL YJU2B MYRFL CCR6 GASK1B TCEA1 MNS1 MYOZ2 KCNH5 MYOT ARHGAP24 DCTD RCN1 DCLRE1B FBP1 SETD7 TCIM ZNG1A CFAP61 DDAH1 SLC2A12 SP3 ADAMTS6 TNRC6B HAO2 STC1 CITED1 ABTB3 SERINC5 DUSP22 FAM184B USF3 FOXP2 OVCH1 KCNMB1 FJX1 SYT16 ARL4A RAB18 ADAMTS20 CDKAL1 GDNF LAMB3 MC2R PALMD INSIG1 PSMG4 CNN3 PBX1 EPHA3 E2F8 RBMS1 SLC8A1 F3 SEMA5B FHOD3 ENTPD4 FSD2 TCEANC2 BIRC6 ZNF277 TMEM100 TBC1D4 TNFRSF19 SCML4 BLCAP SEPTIN7 PDLIM3 NR2E3 SULF1 STMND1 ROBO2 PCMTD1 DNER PDE5A TTLL11 MT1HL1 ITPRIP OR56B4 FAM177B DORIP1 ANKRD50 SLC22A6 ANXA3 ACAN AICDA LRRC17 ADGRA3 TNP1 TMEM163 FAM110B OPN4 CDK6 TPD52L1 RBFOX1 AGXT2 TCF7L2 AUTS2 COL26A1 SMLR1 TMEM119 FAT1 KCNA3 ABRA NBPF1 CEP41 ABLIM3 CCDC192 ANKRD13A WIPI1 HMGCR PTGR1 PARP11 HOXA1 FOXO3 GHRH SLC38A4 JAK1 HSD11B1 FZD4 VAC14 LTBP1 FHIT TRAM2 ACVR2A ERICH1 SPOPL SPP2 BCAR3 PARP8 SOX6 SEPTIN11 THOC1 GJA10 LAMB1 RPRM KIF16B PLPP2 ST8SIA2 NR3C1 CENPO CDC50B FREM2 ASZ1 PHLDB2 VLDLR TNFAIP8 RIPOR2 FGF1 GALNT17 ANKRD60 ECT2 MEX3B RPE CAP2 MYLIP IER5 SMPX MID1 BPIFA1 GPRIN3 CDY2A ADAMTSL1 AP1B1 CLASP2 CERKL CBY2 ZNF326 FAM3C HIF1AN PTGR3 YWHAQ SORL1 ANAPC10 SYPL1 ZNF32 CCDC149 GPR156 HLF EYA4 NRCAM CHRM3 SOBP ZNF557 CAV3 AGTPBP1 CREB5 TRIM43 ETV6 SPX UBE2V1 RHOBTB1 NHLRC3 C1orf87 ATP1A1 SLC22A23 ARL4C MYH3 SPTB IFT52 NRIP1 TBK1 NT5DC3 NLRP14 BICRAL USP31 MEF2C MMADHC SNTG1 VWA3B MSRA ANO2 SYT6 CDH11 DMAC1 ERMAP RUSC2 COMMD9 EPB41L3 ENOX1 STT3B LRRD1 TRMT9B SYN3 FOXD4L6 PITX2 RGMB SLC44A1 PRKAB1 SMIM20 TAGLN3 CDH5 ART3 RFX8 KLHL29 NTN1 SYNE1 MAP3K7CL TNIK DSG1 TUBE1 ABL2 GIT2 INPP4B NOS1AP FAT3 AFAP1L2 LYG1 SLCO3A1 NPTN COMMD1 CLEC6A ZDHHC17 NCK2 AQR CAVIN2 FZD1 LYSMD4 ARHGAP21 PCSK2 PDZK1 MYO10 MYO18B SRGAP2 ARID5B TGM2 SRGAP1 WIPF3 CWC22 OR51T1 ADGRL2 ZNF668 PSG11 SS18 TNNT2 PKDCC BACH2 TOM1L1 FGF7 CNIH3 PPP1CB HIVEP3 VASH2 FOXD4 RFPL4B SH2D4A RBMS3 SLC24A3 GPRC5B PDE1A NBPF11 ATF3 RORA SSBP2 SUSD6 PCDHGC5 BTBD10 TRPC4 RYR2 RCSD1 EIF2D ZP4 CD180 GADL1 FAM9C MDGA2 ZBTB18 MTTP ITGA2 GALNT7 CECR2 SORBS2 RPUSD4 HOMER2 BMERB1 PAPSS1 TM7SF3 TSPAN12 SMAD3 DLG2 PTPRK MEP1B INSM1 MYH8 ZFPM2 ZNRF3 ATP6V1G3 MACROD2 NPR3 SPTAN1 MAPRE1 LRFN5 TANC1 NAV2 C22orf31 TMEM205 CDC42EP3 ALX4 TRIO BTF3 FGD6 CCDC178 VPS26C DPYSL5 TSPAN3 COL24A1 NCAM1 CYB5R1 CTNNB1 GGA2 GALNT14 MUSK CDA ATP8A2 RXFP2 ZNG1F PLCB1 DUSP6 FBXO32 IGFBP5 HSPA12A NUAK1 PLEKHA2 CSNK2A3 MAT2A FAM20B MCU GNAS SIGLEC11 SIX2 EGFLAM PLEKHA6 SEC16B KLF12 IRF4 CEP68 C1orf21 MTNR1B SPG21 KCNA5 RDH12 AMBP DCLK1 LDAH ITIH5 MTURN EXTL2 SLC24A2 NBPF20 EPS15 MYBPC1 TTLL7 UVRAG CDK17 TGOLN2 WNK1 AFAP1L1 NBPF12 SCAPER FTHL17 PAPPA GAP43 LMNTD1 RCOR3 CDCA7 SPATS2L RASSF10 PRSS55 MAML3 CASS4 ZNF385B CLDN23 PKHD1 FOXD4L5 FOXN3 GALK2 MTHFD1L SEL1L3 PACSIN2 TMEM131L SAMD4A CCDC112 LYN SGK1 CA1 TP53BP1 ERG28 JARID2 BRINP1 BMAL2 XKR9 PPP1R12B TLE4 C6orf118 TCF12 LRTM1 SFRP1 CHST15 STUM EYA1 SETBP1 PPARGC1A MITF AGR2 CEP162 TM4SF4 C1orf226 CCDC81 LHX2 EMP1 MTRF1 MTSS1 MBP ICOS TRIM32 FAM174B MRPS30 RUNX2 FMN2 MPP7 EXT1 LPIN2 INSYN2A ASB4 ETS1 NPAS3 MCHR2 MICU2 NENF RPL22L1 BTBD3 GRIA1 SACS ZSWIM6 UTRN TSEN15 C8B ROBO1 KICS2 PHLDA1 ZNF280B LRATD1 PGBD5 VGLL4 ODAD2 APOLD1 ZEB1 GAREM2 MOCS3 PHF21A FAM193B CLEC14A ITSN2 VTCN1 ENPEP RGMA GBE1 KDM3A LRRFIP1 WWTR1 FRG2B HMHB1 ADCY8 WDPCP SMARCA2 GLI3 FOXD4L3 EGLN3 TDRD1 KBTBD8 PDE4B NOTCH2 SMOC1 FLT1 ANO5 REV1 MAPKAP1 VMP1 TOP1 EDN3 HAVCR1 CEP112 VRK2 RNLS DAGLA OMG SYTL2 TAF1B FRMD3 PCSK5 SSPN ATP8B4 ADAM23 CDCA7L DTWD1 THBS1 HOXA3 NADK2 PALM2AKAP2 SGPP2 STK33 MAP3K9 HEG1 SYT1 ENDOD1 WASF3 PIP4K2A ARMC3 NBPF14 LRIG3 MCPH1 CCDC91 NCOR2 ADAMTS8 GPAM SLC25A26 C1orf198 TMEM170B HABP2 NTRK3 PIGS KDELR2 CD34 DEFB112 TMX1 CYRIB VAV3 DUSP4 DEFB4A RIMS4 MAMDC2 SV2B PDE4D CAND1 WDR5 BARHL2 CIMIP6 ZBTB14 HAO1 ADGRV1 CHRM2 SLC46A3 NMNAT3 KNOP1 CCDC146 STRA8 FILIP1L PDE3A XRRA1 ST6GALNAC5 BEST3 ABCA4 LAMP5 DENND2B CEP350 STOX2 GPR139 ZNF622 POC1B-GALNT4 FNDC7 TGIF2LX RYR3 SERPINE3 NMT2 PKIA KCNJ15 CTAGE15 SRBD1 TADA1 PRL FAM81B LRRC30 DACT1 PRLHR AEBP2 FBN1 DYNLRB2 ANO6 LRRC1 OTULINL SCARB1 TM4SF20 THAP5 FAM170A ST7 LMO3 SMIM31 C1orf105 LRCH1 LAMB4 FAM107B FGGY C2CD5 HTR2A POM121L12 PTPRA MEF2A PALS2 GNS STRIP2 MYH11 DCN STIM2 C1QTNF2 CPM ARHGAP18 RHOQ RBM24 ANKRD30A POPDC3 ANKFN1 ZNF609 CENPC FERMT2 RINL PRR5L C4orf51 PRKD1 TMEFF2 CA8 REEP1 RELL1 SPTBN1 DCBLD2 PTGER4 FOXP1 ACTL7B PEX2 HSPH1 PIAS1 STK31 HPS1 PGBD2 DNMBP ELMO1 NAALADL2 ARHGAP25 LMOD2 CNOT7 CENPU ZNF536 FOXC1 LNPEP ARB2A XIRP2 IMMP2L AMOTL1 PCDH8 ENPP1 ARSK RBPJ GHITM FAM114A2 MAP10 CYP19A1 BBS9 GHR NR5A2 SLC44A3 DST CLINT1 CNOT6L INVS VAMP3 GHSR NGF HDAC2 TMC3 FAM133B MTERF1 POMZP3 TTI1 RBFOX2 RND3 GRAPL RUMY4 NFKB2 HHIP MYL4 THBD PCTP OR51E2 CHRNA1 NBPF8 TGIF2LY CSRP2 RNF24 ADO NKX2-3 BRCA2 CPA1 SUMF1 MED26 NNMT GPR135 C10orf90 ZC2HC1A TAL2 LRRN4 NAV3 ADAM19 PCDH15 CDO1 ASIP PSD3 PIRT GRAP NXPH1 ABHD2 MAP1LC3C CHD6 CLDN12 MOGAT1 LOXL4 RIN2 MTPN ZDHHC2 PON1 PLCB4 TMEM200A PRDM2 TRIL AVEN CD2 ACTN4 CELF2 CRTAM NPTX2 LGALS8 SIPA1L2 COG2 CNTNAP2 SEPSECS BICC1 COL27A1 RRAS2 CWC27 ELAC2 ZNF521 DGCR2 RUVBL1 APAF1 LBH TULP4 CLXN PTPRD ZNF106 PCSK1 DHRS4 TBL1XR1 PLAGL1 CDKN3 ZNF354C PYROXD2 TLX3 ADAM28 JDP2 EPB41L2 OTOGL IFNAR1 ATE1 CHGB NR3C2 PGM1 LRMDA SPAG17 SESTD1
